Paper: PMC6009922
Gene lists read by software from the paper's tables and supplementary files (Rummagene). Names were converted to human gene symbols, whatever the organism studied; row order is not kept.

Column: ienz-33-1460824.nxml--Compound
Caption: 10 µM. Compound C9 and inhibition rates were determined using a mobility shift assay (**Table 3**)  Kinase inhibition rate after treatment with 10 μM of C9AKT1CRAFCKITAURAFLT1FLT3FLT4JAK1JAK2RETTRK-AIGF1RIKKbTYK2
Genes (8): C7, C4A, NDUFA5, C6, C5, C2, C9, C3

Column: ienz-33-1460824.nxml--Kinase_receptors
Genes (9): ERBB2, FGFR1, SRC, FGFR4, MET, ERBB4, FGFR3, EGFR, FGFR2

Column: ienz-33-1460824.nxml--Kinase_receptors_1
Genes (11): RAF1, AKT1, JAK2, FLT4, AURKA, RET, JAK1, FLT1, IGF1R, TYK2, FLT3
